Source: Rummagene, which extracts columns of genes from supplementary tables. Genes are given as human symbols even where the study used another organism, and not in the table's order.

Genes (2478): ABAT, ABCA1, ABCA13, ABCA2, ABCA3, ABCA7, ABCB1, ABCB4, ABCB8, ABCC1, ABCC10, ABCC2, ABCC3, ABCC4, ABCC5, ABCC6, ABCG1, ABCG2, ABHD12, ABHD16A, ABI3BP, ABL1, ABL2, ACACA, ACACB, ACE, ACKR1, ACLY, ACP1, ACP2, ACP3, ACP5, ACP6, ACRBP, ACTN1, ACTN4, ACVR1, ACVR1B, ACVR1C, ACVR2A, ACVR2B, ACVRL1, ADA, ADA2, ADAM10, ADAM12, ADAM17, ADAM23, ADAM28, ADAM8, ADAM9, ADAMDEC1, ADAMTS1, ADAMTS10, ADAMTS13, ADAMTS17, ADAMTS2, ADAMTS4, ADAMTS5, ADAMTS6, ADAMTS8, ADAMTSL4, ADGRE2, ADGRE3, ADGRG1, ADGRG3, ADGRL1, ADH5, ADHFE1, ADK, ADM, ADM2, ADORA1, ADORA2A, ADORA2B, ADORA3, ADRA2A, ADRB1, ADRB2, AEBP1, AGA, AGER, AGGF1, AGPAT2, AGRN, AGRP, AHCY, AHR, AIMP1, AKR1A1, AKR1B1, AKR1C1, AKR1C2, AKR1C3, AKT1, AKT2, AKT3, ALB, ALCAM, ALDH16A1, ALDH1A1, ALDH1A2, ALDH1B1, ALDH2, ALDH3A2, ALDH3B1, ALDH4A1, ALDH5A1, ALDH6A1, ALDH7A1, ALDH8A1, ALDH9A1, ALOX12, ALOX15, ALOX15B, ALOX5, ALOX5AP, ALPL, AMD1, AMH, AMPD3, AMY2B, ANG, ANGPT1, ANGPT2, ANGPT4, ANGPTL6, ANKK1, ANPEP, ANTXR2, ANXA1, ANXA2, AOAH, APAF1, APEX1, APH1A, APH1B, APOA2, APOBEC3A, APOBEC3G, APOD, APOL1, APOM, APP, AQP1, ARNT, ARSA, ARSG, ASGR1, ASIC1, ASIC3, ATF1, ATG4B, ATG4C, ATIC, ATM, ATP1A4, ATP1B1, ATP1B2, ATP1B3, ATP2A1, ATP2A2, ATP2A3, ATP2B2, ATP2B4, ATP2C1, ATP2C2, ATP7B, ATR, ATRAID, ATRN, AURKA, AURKB, AURKC, AXIN2, AXL, AZIN1, B2M, B4GALT1, BACE1, BACE2, BAD, BAMBI, BCAM, BCAT1, BCL2, BCL2A1, BCL2L1, BCL2L2, BCR, BGLAP, BICD1, BIRC2, BIRC3, BIRC5, BLK, BLM, BMP1, BMP2, BMP2K, BMP4, BMP6, BMP8A, BMP8B, BMPR1A, BMPR2, BOLA1, BOLA3, BPHL, BPI, BPNT1, BRAF, BRCA1, BRD2, BRD3, BRPF3, BRSK1, BRSK2, BSG, BST1, BST2, BTD, BTLA, BTN3A1, BTN3A2, BTN3A3, BTNL8, C1QA, C1QB, C1QC, C1QTNF6, C1RL, C2, C3, C4A, C4B, C4BPA, C4BPB, C5, C5AR1, C6orf120, C8G, CA11, CA13, CA14, CA2, CA4, CA6, CA8, CACNA1A, CACNA1C, CACNA1D, CACNA1E, CACNA1H, CACNA1I, CACNA2D2, CACNA2D3, CACNA2D4, CACNB2, CACNB3, CACNB4, CACNG6, CACNG8, CAD, CALCRL, CALM1, CALM2, CALM3, CALU, CAMK1, CAMK1D, CAMK2D, CAMK2G, CAMK4, CAMKK1, CAMKK2, CAPN1, CAPN2, CAPNS1, CAPZA1, CAPZA2, CARM1, CASP1, CASP2, CASP3, CASP6, CASP7, CASP8, CASP9, CAT, CATSPER1, CATSPER2, CBLN3, CBR1, CBR3, CCDC3, CCL2, CCL23, CCL25, CCL28, CCL3, CCL3L1, CCL3L3, CCL4, CCL4L1, CCL4L2, CCL5, CCL8, CCN2, CCNA1, CCNA2, CCNB1, CCND1, CCND2, CCND3, CCNE1, CCNE2, CCNH, CCNT1, CCR1, CCR10, CCR2, CCR3, CCR4, CCR5, CCR6, CCR7, CCR8, CCR9, CCRL2, CD101, CD109, CD14, CD151, CD160, CD164, CD164L2, CD177, CD180, CD1A, CD1B, CD1C, CD1D, CD1E, CD2, CD200, CD200R1, CD207, CD209, CD22, CD226, CD244, CD247, CD248, CD27, CD274, CD28, CD300A, CD300C, CD300E, CD300LB, CD300LD, CD300LF, CD302, CD320, CD33, CD34, CD36, CD37, CD38, CD3D, CD3E, CD3G, CD4, CD40, CD44, CD46, CD47, CD48, CD5, CD52, CD53, CD55, CD58, CD59, CD6, CD63, CD68, CD69, CD7, CD70, CD72, CD79B, CD81, CD82, CD83, CD84, CD86, CD8A, CD8B, CD9, CD93, CD96, CDA, CDC25A, CDC25B, CDC42, CDC42BPA, CDC42BPB, CDC42BPG, CDC7, CDCP1, CDH1, CDH13, CDH2, CDK10, CDK11A, CDK11B, CDK12, CDK13, CDK14, CDK15, CDK17, CDK18, CDK19, CDK2, CDK20, CDK3, CDK4, CDK5R1, CDK6, CDK7, CDK8, CDK9, CDKL1, CDKL3, CDKN1A, CEACAM3, CEACAM6, CEL, CELA1, CELSR1, CELSR2, CELSR3, CES1, CES2, CES4A, CETP, CFD, CFH, CGREF1, CHADL, CHEK1, CHEK2, CHGB, CHI3L1, CHI3L2, CHID1, CHIT1, CHL1, CHRFAM7A, CHRNA10, CHRNA2, CHRNB1, CHRNB2, CHRNE, CHST10, CHST11, CHST12, CHST13, CHST2, CHST8, CHSY1, CHUK, CILK1, CILP, CISD1, CKLF, CLCF1, CLCN1, CLCN2, CLCN3, CLEC10A, CLEC11A, CLEC3B, CLK4, CLSTN1, CLU, CMKLR1, CNDP1, CNGA1, CNGA4, CNP, CNR1, CNR2, CNTNAP3, COCH, COL10A1, COL11A2, COL13A1, COL15A1, COL17A1, COL18A1, COL19A1, COL1A1, COL23A1, COL24A1, COL26A1, COL27A1, COL4A1, COL4A2, COL4A3, COL4A4, COL5A1, COL5A2, COL5A3, COL6A1, COL6A2, COL6A3, COL7A1, COL8A2, COL9A2, COL9A3, COLQ, COMT, COPA, COQ8A, COQ8B, CORIN, COXFA4, CPA3, CPA5, CPAMD8, CPM, CPQ, CPT1A, CPT1B, CPT2, CPXM1, CR1, CR1L, CR2, CRB2, CREG1, CRELD2, CRHR2, CRIM1, CRISP2, CRISP3, CRISPLD2, CRTAM, CRTAP, CRY2, CSF1, CSF1R, CSF2RB, CSF3R, CSK, CSNK1A1, CSNK1A1L, CSNK1D, CSNK1E, CSNK1G1, CSNK1G2, CSNK1G3, CSNK2A1, CSNK2A2, CST3, CST7, CTBS, CTDSP1, CTLA4, CTNNB1, CTRC, CTSA, CTSB, CTSC, CTSD, CTSE, CTSF, CTSG, CTSH, CTSK, CTSS, CTSW, CTSZ, CX3CR1, CXCL1, CXCL10, CXCL16, CXCL5, CXCL6, CXCL8, CXCL9, CXCR1, CXCR2, CXCR4, CXCR5, CXCR6, CYB5D2, CYB5R3, CYP11A1, CYP17A1, CYP1B1, CYP21A2, CYP24A1, CYP26B1, CYP27A1, CYP2C8, CYP2D6, CYP2E1, CYP2J2, CYP2R1, CYP2S1, CYP2U1, CYP46A1, CYP4B1, CYP4F12, CYP4F2, CYP4F22, CYP4F3, CYP4V2, CYP51A1, CYSLTR2, CYTL1, DAG1, DAGLA, DAGLB, DAPK1, DAPK2, DAPK3, DBH, DCK, DCLK2, DCPS, DCT, DDO, DDOST, DDR1, DEAF1, DEFA3, DEFA4, DERL1, DGAT1, DGCR6, DHCR7, DHFR, DHFR2, DHODH, DHRS1, DHRS12, DHRS13, DHRS3, DHRS4, DHRS4L2, DHRS7, DHRS7B, DHRS9, DKK2, DKK3, DLD, DLK1, DMKN, DMPK, DNAJB11, DNASE1, DNASE1L3, DNMT1, DNMT3A, DNMT3B, DNPEP, DOT1L, DPEP2, DPEP3, DPP4, DPP7, DPP8, DPP9, DPYD, DRAXIN, DRD4, DST, DSTYK, DUSP3, DUT, DYRK1A, DYRK1B, DYRK2, DYRK4, EBPL, ECE1, ECM1, ECRG4, EDAR, EDEM2, EDN1, EDN3, EEF2, EFEMP2, EFNA1, EFNA5, EFTUD2, EGF, EGFL8, EGLN1, EGLN2, EGLN3, EHMT1, EHMT2, EIF2AK1, EIF2AK2, EIF2AK3, EIF2AK4, EIF4A1, EIF4E, EIF4H, ELANE, ELOVL6, EMC10, EMID1, EMILIN2, ENC1, ENDOU, ENG, ENGASE, ENHO, ENPP1, ENPP2, ENPP3, ENPP5, ENTPD1, ENTPD6, EP300, EPAS1, EPDR1, EPHA1, EPHA10, EPHA4, EPHB1, EPHB2, EPHB3, EPHB4, EPHB6, EPHX1, EPHX2, EPOR, ERAP1, ERBB2, ERBB3, ERBIN, ERCC5, EREG, ERN1, ERO1A, ERP29, ERP44, ESAM, ESM1, ESR1, ESR2, ESRRA, EVI2B, EXTL2, F10, F11R, F12, F13A1, F2R, F2RL1, F2RL3, F5, F7, FAAH, FAM20A, FAM20C, FAM3B, FAM3C, FARS2, FAS, FASLG, FASN, FAT4, FBLN2, FBLN5, FBLN7, FBN1, FBN2, FBP1, FCAR, FCER1A, FCER2, FCGBP, FCGR1A, FCGR2A, FCGR2B, FCGR2C, FCGR3A, FCGR3B, FCGRT, FCN1, FCRL1, FCRL2, FCRL3, FCRL5, FCRL6, FCRLA, FDFT1, FDPS, FER, FES, FFAR2, FFAR3, FFAR4, FGF17, FGF2, FGF9, FGFBP2, FGFBP3, FGFR1, FGFR2, FGFR4, FGFRL1, FGL2, FGR, FKBP11, FKBP15, FKBP1A, FKBP1B, FKBP2, FKBP4, FKBP7, FKBP9, FKRP, FKTN, FLRT1, FLT1, FLT3, FLT3LG, FLT4, FMO4, FMO5, FN1, FNDC5, FNTA, FNTB, FOLR2, FOLR3, FOS, FPGS, FPR1, FPR2, FPR3, FST, FSTL1, FSTL3, FSTL4, FUCA1, FUCA2, FURIN, FXYD2, FYN, FZD3, GAA, GABBR1, GABRD, GABRR2, GAK, GALC, GALE, GALK1, GALNS, GALNT1, GALNT2, GAN, GANAB, GANC, GAPDH, GART, GAS6, GBA1, GBA2, GCK, GCLC, GDF10, GDF11, GDF15, GDF7, GDF9, GFER, GFM1, GFM2, GFOD2, GFPT1, GGCX, GGH, GGPS1, GGT1, GGT5, GGT7, GH1, GHRL, GIPR, GLB1, GLIPR1L1, GLO1, GLP1R, GLUL, GMNN, GNAS, GNLY, GNPTG, GNRH1, GNS, GP1BA, GP5, GP9, GPA33, GPBAR1, GPC1, GPC2, GPD2, GPI, GPLD1, GPM6A, GPNMB, GPR132, GPR135, GPR141, GPR146, GPR15, GPR153, GPR160, GPR161, GPR162, GPR17, GPR171, GPR18, GPR183, GPR19, GPR20, GPR25, GPR27, GPR3, GPR35, GPR42, GPR55, GPR65, GPR68, GPR75, GPR83, GPR84, GPR85, GPX1, GPX2, GPX3, GPX4, GPX7, GREM2, GRIK1, GRIK3, GRIK4, GRIN2D, GRIN3A, GRIN3B, GRK3, GRK4, GRK5, GRK6, GRK7, GRM2, GRN, GSK3B, GSN, GSR, GSS, GSTA4, GSTCD, GSTK1, GSTM1, GSTM2, GSTM3, GSTM4, GSTM5, GSTO1, GSTO2, GSTP1, GSTT1, GSTZ1, GUCY1A1, GUCY2C, GUCY2D, GUSB, GYPA, GYPB, GYPC, GYPE, GZMA, GZMB, GZMH, GZMK, GZMM, H1-0, H1-2, H1-4, H3-3A, H3-3B, H3C2, H3C4, H3C6, H4C12, H4C16, H4C5, H4C8, H6PD, HABP4, HAGH, HAPLN3, HBEGF, HCAR1, HCAR2, HCAR3, HCK, HCN3, HDAC1, HDAC10, HDAC11, HDAC3, HDAC4, HDAC7, HDGF, HEBP1, HEXA, HFE, HGF, HIF1A, HILPDA, HIPK1, HIPK2, HIPK3, HKDC1, HLA-A, HLA-B, HLA-C, HLA-DOB, HLA-DPA1, HLA-DPB1, HLA-DQA2, HLA-DRA, HLA-DRB1, HLA-DRB5, HLA-G, HLCS, HMGB1, HMGB2, HMGCR, HMOX1, HNMT, HNRNPA1, HP, HPD, HPGD, HPGDS, HPSE, HPX, HRAS, HRH1, HRH4, HS3ST1, HSD17B1, HSD17B11, HSD17B14, HSD17B3, HSD17B7, HSD3B7, HSP90AA1, HSP90AB1, HSP90B1, HSPA1B, HSPA5, HSPB1, HSPG2, HSPH1, HTR3A, HTR3B, HTR6, HTRA1, HTRA3, HTRA4, HTT, HYAL3, IARS1, ICAM1, ICAM2, ICAM3, ICMT, ICOS, ICOSLG, IDE, IDO1, IFI30, IFIT1, IFITM1, IFNAR1, IFNAR2, IFNG, IFNGR1, IFNGR2, IFNL1, IGF1R, IGF2, IGF2R, IGFALS, IGFBP2, IGFBP3, IGFBP4, IGFBP6, IGFBP7, IGLL1, IGLL5, IGSF11, IGSF8, IK, IKBKB, IKBKE, IL10, IL10RA, IL10RB, IL11RA, IL12A, IL12RB1, IL12RB2, IL15, IL15RA, IL16, IL17D, IL17RA, IL17RB, IL17RC, IL17RE, IL18, IL18BP, IL18R1, IL18RAP, IL1B, IL1R1, IL1R2, IL1RAP, IL1RN, IL20RB, IL21R, IL23A, IL24, IL27, IL2RA, IL2RB, IL31RA, IL32, IL33R, IL34, IL4, IL40, IL4I1, IL4R, IL6, IL6R, IL6ST, IL7, IL7R, ILK, IMPA1, IMPA2, IMPDH1, IMPDH2, IMPG2, INHBB, INSL3, INSR, IRAK2, IRAK3, IRAK4, ISG15, ITGA1, ITGA10, ITGA2, ITGA3, ITGA4, ITGA5, ITGA6, ITGA7, ITGA9, ITGAD, ITGAE, ITGAL, ITGAM, ITGAV, ITGAX, ITGB1, ITGB2, ITGB3, ITGB5, ITGB7, ITIH2, ITIH3, ITIH4, ITK, ITLN1, ITM2B, ITPR1, ITPR2, ITPR3, IVNS1ABP, JAG1, JAK1, JAK2, JAK3, JAM2, JAM3, JAML, JUN, KALRN, KARS1, KAT2B, KBTBD11, KBTBD2, KBTBD7, KBTBD8, KCNA2, KCNA3, KCNA6, KCNB1, KCNC3, KCNC4, KCNE1, KCNG1, KCNG2, KCNH2, KCNH3, KCNH8, KCNJ10, KCNJ11, KCNJ12, KCNJ15, KCNJ2, KCNK13, KCNK17, KCNK5, KCNK6, KCNK7, KCNMA1, KCNN3, KCNN4, KCNQ1, KCNQ4, KCNQ5, KCNS1, KCNT1, KDM1A, KDM1B, KDM4A, KDM4C, KDSR, KEAP1, KHK, KIF11, KIR2DL1, KIR2DL3, KIR2DL4, KIR2DS4, KIR3DL1, KIR3DL2, KISS1R, KL, KLF5, KLHL12, KLHL17, KLHL18, KLHL2, KLHL20, KLHL21, KLHL22, KLHL23, KLHL24, KLHL25, KLHL26, KLHL27, KLHL28, KLHL29, KLHL3, KLHL30, KLHL32, KLHL33, KLHL35, KLHL36, KLHL5, KLHL6, KLHL7, KLHL8, KLHL9, KLK1, KLK14, KLKB1, KLRB1, KLRC1, KLRC2, KLRD1, KLRK1, KMO, KRT18, KRT8, KSR1, KYNU, L3MBTL1, LACTB, LAD1, LAG3, LAIR1, LAIR2, LAMA2, LAMA5, LAMB2, LAMB3, LAMC1, LAMC3, LAMP3, LAP3, LARS1, LATS2, LCAT, LCN2, LCN8, LDHA, LDHB, LDLR, LEAP2, LEFTY1, LEP, LEPR, LGALS1, LGALS3, LGALS3BP, LGALS8, LGALS9, LGMN, LGR4, LGR6, LIG1, LILRA1, LILRA2, LILRA3, LILRA4, LILRA5, LILRA6, LILRB1, LILRB2, LILRB4, LILRB5, LIMK1, LIMK2, LINGO2, LIPA, LIPC, LIPE, LIPH, LIPM, LIPN, LMAN1, LMCD1, LMNA, LMTK1, LMTK2, LMTK3, LNPEP, LOX, LOXL2, LOXL3, LPAR1, LPAR2, LPAR3, LPAR5, LPAR6, LPL, LRG1, LRP1, LRP8, LRPAP1, LRRC17, LRRC4, LRRC4B, LRRK1, LRRK2, LRRN1, LRRN3, LSS, LTA, LTA4H, LTB, LTB4R, LTB4R2, LTBP2, LTBP3, LTBP4, LTBR, LTF, LY75, LY86, LY9, LY96, LYG1, LYN, LYPD5, LYZ, MADCAM1, MAG, MAK, MAN1B1, MAN2B1, MANBA, MANF, MAP2K1, MAP2K2, MAP2K3, MAP2K4, MAP2K5, MAP3K1, MAP3K10, MAP3K11, MAP3K12, MAP3K13, MAP3K14, MAP3K2, MAP3K3, MAP3K4, MAP3K5, MAP3K6, MAP3K7, MAP3K8, MAP3K9, MAP4K1, MAP4K2, MAP4K4, MAP4K5, MAPK1, MAPK11, MAPK13, MAPK14, MAPK3, MAPK6, MAPK7, MAPK8, MAPK9, MAPKAPK2, MAPKAPK3, MAPKAPK5, MAPT, MARK2, MARK3, MARK4, MASP2, MAST2, MAST3, MAST4, MASTL, MATK, MATN2, MBNL1, MBTPS1, MC1R, MCHR1, MCL1, MCOLN1, MCOLN2, MCOLN3, MDM2, ME1, MELTF, MERTK, METAP1, METAP2, METRN, MFAP1, MFGE8, MFNG, MGAM, MGAT4A, MGLL, MGMT, MGP, MGST1, MGST2, MGST3, MIF, MINK1, MINPP1, MITF, MKNK1, MKNK2, MLKL, MLX, MLYCD, MME, MMEL1, MMP1, MMP11, MMP14, MMP15, MMP17, MMP19, MMP24, MMP25, MMP28, MMP8, MMP9, MMRN1, MMRN2, MOK, MPI, MPL, MPO, MPZ, MPZL3, MR1, MRGPRE, MS4A1, MSLN, MSR1, MST1, MTAP, MTOR, MUC1, MUC16, MUC4, MUC6, MVD, MYDGF, MYLK, MYLK4, MYO3B, NAAA, NAALAD2, NAE1, NAGA, NAGLU, NAMPT, NAPSA, NAT1, NAXE, NBL1, NCAM1, NCEH1, NCOA3, NCOR2, NCR1, NCR3, NCSTN, NDFIP1, NECTIN1, NECTIN2, NECTIN3, NEGR1, NEK1, NEK10, NEK11, NEK3, NEK4, NEK6, NEK7, NEK8, NEK9, NELL2, NENF, NETO2, NEU1, NFKB1, NFKBIA, NGFR, NID1, NID2, NISCH, NKTR, NLGN2, NLRP3, NMB, NMT1, NMUR1, NOD1, NOD2, NODAL, NOG, NOS2, NOS3, NOTCH1, NOTCH2, NOTCH4, NPC1, NPPA, NPTX2, NQO1, NQO2, NR1D1, NR1D2, NR1H2, NR1H3, NR1I2, NR1I3, NR2C1, NR2C2, NR2F6, NR3C1, NR3C2, NR4A2, NR6A1, NRBP1, NRG1, NRP1, NRXN1, NT5E, NTN1, NTNG1, NTSR1, NUAK1, NUAK2, NUCB1, NUCB2, NUP210, NUP62, OAS1, OBSCN, OCLN, ODC1, OGA, OLFM4, OLFML1, OLFML2A, OLFML2B, OLR1, OMG, OPN1SW, OPN3, OPRL1, ORM1, ORM2, OVCH1, OVGP1, OXER1, OXSR1, OXTR, P2RX1, P2RX4, P2RX5, P2RX6, P2RX7, P2RY1, P2RY12, P2RY13, P2RY14, P2RY2, P2RY6, P3H1, P4HA1, P4HTM, PAK1, PAK2, PAK4, PAK6, PAM, PAOX, PARM1, PARP1, PARP2, PARP3, PARP4, PASK, PCOLCE, PCOLCE2, PCSK5, PCSK6, PCSK7, PCYOX1, PCYOX1L, PDCD1, PDCD1LG2, PDCD4, PDE1B, PDE2A, PDE3B, PDE4A, PDE4B, PDE4D, PDE5A, PDE6B, PDE6C, PDE6D, PDE6G, PDE6H, PDE7A, PDE7B, PDE8A, PDE8B, PDE9A, PDF, PDGFA, PDGFB, PDGFC, PDGFD, PDIA3, PDIA6, PDK1, PDZD2, PEAK1, PEPD, PF4, PF4V1, PGD, PGF, PGGT1B, PGLYRP1, PGLYRP2, PHKG1, PHKG2, PHOSPHO1, PI16, PI3, PIGF, PIGK, PIGT, PIK3C2A, PIK3C2B, PIK3C3, PIK3CA, PIK3CB, PIK3CD, PIK3CG, PIK3IP1, PIK3R1, PIK3R4, PIM1, PIM3, PIN1, PINK1, PIP4K2B, PIP4K2C, PIP5K1A, PIP5K1C, PKD2, PKD2L1, PKD2L2, PKN1, PKN3, PLA2G12A, PLA2G15, PLA2G2C, PLA2G4A, PLA2G4B, PLA2G6, PLA2G7, PLAA, PLAT, PLAU, PLAUR, PLBD1, PLBD2, PLCG2, PLD1, PLD2, PLEK, PLGLB1, PLGLB2, PLIN2, PLK1, PLK2, PLK3, PLOD1, PLSCR1, PLTP, PLXNB1, PLXNC1, PMEL, PMP22, PNMT, PNP, PODN, POGLUT1, POLB, POLD1, POLE, POMC, PON2, POR, PPARA, PPARD, PPARG, PPAT, PPIA, PPIB, PPID, PPIE, PPIF, PPIG, PPIH, PPIL1, PPIL2, PPIL3, PPIL6, PPM1B, PPME1, PPOX, PPP1CA, PPP3CA, PPP5C, PPT1, PPWD1, PRADC1, PRB3, PRCP, PREP, PRF1, PRG4, PRKAA1, PRKAB1, PRKCA, PRKCB, PRKCD, PRKCE, PRKCH, PRKCI, PRKCQ, PRKCSH, PRKCZ, PRKD1, PRKD2, PRKD3, PRKG1, PRKG2, PRLR, PRMT3, PRNP, PROC, PROCR, PROK2, PROS1, PROZ, PRP4K, PRPF4, PRR29, PRR4, PRRT3, PRSS1, PRSS22, PRSS3, PRSS33, PRSS36, PRSS53, PRTN3, PSAP, PSEN1, PSEN2, PSENEN, PSMA2, PSMA4, PSMA6, PSMA7, PSMB1, PSMB10, PSMB11, PSMB2, PSMB3, PSMB4, PSMB5, PSMB6, PSMB7, PSMB8, PSMB9, PSMG3, PSPN, PTAFR, PTGDR, PTGDR2, PTGDS, PTGER2, PTGER4, PTGES, PTGFR, PTGFRN, PTGIR, PTGS1, PTGS2, PTH2R, PTK2, PTK2B, PTK6, PTK7, PTP4A1, PTP4A2, PTPN1, PTPN11, PTPN12, PTPN13, PTPN2, PTPN22, PTPN7, PTPRA, PTPRB, PTPRC, PTPRF, PTPRG, PTPRJ, PTPRN, PTPRS, PTX3, PVR, PXDN, PXDNL, PYGL, PZP, QDPR, QPCT, QSOX1, QSOX2, RAB35, RAD51, RAF1, RAMP1, RAMP3, RANBP2, RARA, RARB, RARG, RASGRP3, RB1, RBBP9, RCE1, RECQL, REG4, RELA, RELT, RET, RETN, REV3L, RGS12, RHCE, RHD, RIOK1, RIOK2, RIOK3, RIPK1, RIPK2, RIPK3, RIPK4, RLN1, RLN2, RNASE1, RNASE2, RNASE3, RNASE6, RNASEH1, RNASET2, RNLS, RNPEP, ROCK1, ROCK2, ROR1, ROR2, RORA, RORC, RPN1, RPN2, RPS6KA1, RPS6KA2, RPS6KA4, RPS6KA5, RPS6KB1, RPS6KB2, RPS6KL1, RRM1, RRM2B, RSPO4, RTN3, RTN4, RTN4R, RTN4RL1, RXFP2, RXRA, RYK, RYR1, RYR2, S100A12, S100A13, S100A8, S100A9, S100B, S1PR1, S1PR2, S1PR3, S1PR4, S1PR5, SAE1, SAMD1, SARAF, SBK1, SCARB1, SCD, SCD5, SCG5, SCGB1C1, SCGB3A1, SCGB3A2, SCN2B, SCN3A, SCN4A, SCN5A, SCN8A, SCN9A, SCNN1A, SCNN1D, SCP2, SCPEP1, SCRG1, SDC2, SDC4, SDR42E1, SECTM1, SELENOP, SELENOS, SELL, SELP, SELPLG, SEMA3A, SEMA3C, SEMA4B, SEMA4D, SEMA6B, SEMA7A, SEMG1, SENP6, SENP7, SERPINA1, SERPINB1, SERPINB10, SERPINB2, SERPINB6, SERPINB8, SERPINB9, SERPINC1, SERPINE1, SERPINE2, SERPINF1, SERPINF2, SERPING1, SERPINI1, SF3B3, SFN, SFRP1, SFRP2, SFRP5, SFTPB, SFTPD, SGK1, SGK2, SGK3, SGSH, SHISA2, SIAE, SIDT2, SIGLEC10, SIGLEC11, SIGLEC12, SIGLEC5, SIGLEC6, SIGLEC7, SIGLEC9, SIGMAR1, SIK1, SIK2, SIK3, SIRPA, SIRPB1, SIRPG, SIRT1, SIRT2, SIRT3, SLAMF1, SLAMF6, SLAMF7, SLAMF8, SLC11A2, SLC12A1, SLC12A2, SLC12A3, SLC12A4, SLC12A6, SLC12A7, SLC12A9, SLC15A2, SLC16A1, SLC18A1, SLC18A2, SLC19A1, SLC1A3, SLC1A7, SLC22A1, SLC22A14, SLC22A15, SLC22A16, SLC22A17, SLC22A3, SLC22A31, SLC22A4, SLC22A5, SLC24A1, SLC27A1, SLC27A4, SLC28A3, SLC29A1, SLC29A2, SLC29A3, SLC2A1, SLC2A4, SLC2A5, SLC39A6, SLC3A2, SLC40A1, SLC41A2, SLC44A1, SLC47A1, SLC4A1, SLC5A10, SLC5A11, SLC5A2, SLC5A3, SLC5A6, SLC5A9, SLC67A1, SLC6A12, SLC6A13, SLC6A16, SLC6A19, SLC6A20, SLC6A6, SLC6A9, SLC7A5, SLC7A7, SLC7A8, SLC9A1, SLC9A3, SLCO3A1, SLCO4A1, SLCO4C1, SLCO5A1, SLK, SLPI, SMAD3, SMC3, SMG1, SMN2, SMO, SMPD1, SMPD2, SMPDL3A, SMPDL3B, SNAP23, SNAP29, SNCA, SNRK, SOAT1, SOAT2, SOD1, SOD2, SORD, SPACA3, SPARC, SPEG, SPHK1, SPINK2, SPINT1, SPINT2, SPN, SPOCK1, SPOCK2, SPON2, SPP1, SPX, SQLE, SRC, SRD5A1, SRD5A3, SRGN, SRM, SRPK1, SRPK2, SSR1, SSTR3, ST14, ST3GAL1, ST3GAL2, ST3GAL3, ST3GAL4, ST6GAL1, STAT1, STAT3, STAT5A, STAT5B, STAT6, STIM2, STK10, STK11, STK17A, STK17B, STK24, STK25, STK3, STK32B, STK32C, STK33, STK35, STK36, STK38, STK38L, STK39, STK4, STK40, STKLD1, STX1A, STYK1, SUCNR1, SULT1A1, SULT1A2, SULT1B1, SULT2B1, SUMF1, SV2A, SYK, SYT15, TAB1, TAC3, TAC4, TACR2, TAF1A, TAFA1, TAOK3, TAPBPL, TARS1, TAS1R3, TBK1, TBXA2R, TBXAS1, TCN1, TCN2, TDP1, TEC, TECTA, TEK, TESK1, TESK2, TEX101, TEX14, TF, TFF3, TFPI, TFRC, TG, TGFA, TGFB2, TGFB3, TGFBI, TGFBR1, TGFBR2, TGFBR3, TGM1, TGM2, TGM3, THBD, THBS1, THBS2, THBS3, THBS4, THNSL2, THRA, THRB, THSD1, TIE1, TIMP2, TIMP3, TK1, TK2, TKT, TLK1, TLR1, TLR10, TLR2, TLR3, TLR4, TLR5, TLR6, TLR9, TM2D1, TM4SF1, TMED1, TMED10, TMED9, TMEM123, TMEM9B, TMIGD2, TNF, TNFAIP2, TNFAIP6, TNFRSF10A, TNFRSF10B, TNFRSF10C, TNFRSF10D, TNFRSF11A, TNFRSF13B, TNFRSF13C, TNFRSF14, TNFRSF17, TNFRSF18, TNFRSF19, TNFRSF1A, TNFRSF1B, TNFRSF21, TNFRSF25, TNFRSF4, TNFRSF8, TNFRSF9, TNFSF10, TNFSF12, TNFSF13, TNFSF13B, TNFSF14, TNFSF4, TNFSF8, TNIK, TNK1, TNK2, TNKS, TNKS2, TNNC1, TNXB, TOP1MT, TOP2B, TOR2A, TP53, TPBG, TPCN1, TPCN2, TPH1, TPMT, TPO, TPP1, TPSAB1, TPSD1, TRAP1, TREM1, TRIB3, TRIO, TRPC1, TRPC3, TRPC6, TRPM2, TRPM4, TRPM6, TRPM7, TRPV1, TRPV2, TRPV3, TRPV4, TRPV5, TRPV6, TSG101, TSHR, TSPEAR, TSPO, TSSK4, TSSK6, TTBK2, TTK, TTL, TTN, TUB, TUBA1A, TUBA1B, TUBA1C, TUBA4A, TUBB, TUBB1, TUBB2A, TUBB2B, TUBB4A, TUBB6, TUBD1, TUBE1, TUBG2, TUFT1, TULP2, TULP3, TWSG1, TXK, TXN, TXNDC12, TXNRD1, TXNRD2, TXNRD3, TYK2, TYMP, TYMS, UBA2, UBA6, UBE2N, UCHL1, UCHL3, UGCG, UGGT1, UGT2B11, UGT2B17, UGT2B28, UGT8, UHMK1, ULBP2, ULK1, ULK2, ULK3, ULK4, UMPS, UPK3A, UPP1, UQCC3, USP47, USP7, UTP11, UTS2, VAMP1, VAMP2, VAMP8, VASH1, VCAM1, VCAN, VCL, VCP, VDR, VEGFA, VEGFB, VIM, VIPR1, VIPR2, VIT, VKORC1, VKORC1L1, VMO1, VN1R1, VPREB1, VRK1, VRK2, VSIG2, VSIR, VSTM1, VWF, WDR1, WDR5, WEE1, WFIKKN1, WNK1, WNK2, WNT10A, WNT10B, WNT11, WNT16, WNT3, WNT5B, WNT7A, XBP1, XCL1, XCL2, XCR1, XYLT1, YARS1, YES1, YWHAG, ZAP70, ZP3
Column: 12672_2025_3468_MOESM1_ESM.xlsx-Table_S3-Table_S3_Instrumental_variables_SNPs_selected_for_druggable_genes

Paper: PMC12478325 (part 1 of 2)
